Paper: PMC11779996
Gene lists read by software from the paper's tables and supplementary files (Rummagene). Names were converted to human gene symbols, whatever the organism studied; row order is not kept.

Column: 5554610.f1.docx-0-Gene
Genes (6): FAM241A, CPVL, CXCR4, GAPDH, CTLA4, EMB
